Gene lists read by software from the paper's tables and supplementary files (Rummagene). Names were converted to human gene symbols, whatever the organism studied; row order is not kept.

Genes (1100): AACS, AARS1, AARSD1, ABCC3, ABCD3, ABCE1, ABCF2, ABHD10, ABI1, ACAA1, ACAA2, ACAD10, ACADVL, ACAT1, ACLY, ACO1, ACOT1, ACOT9, ACOX1, ACOX3, ACSF2, ACSL3, ACSL4, ACSM3, ACTG1, ACTN1, ACTN4, ACTR2, ACTR3, ADAP2, ADAR, ADH5, ADNP, ADSS2, AFG3L2, AGPS, AHCTF1, AHCY, AIFM1, AIMP1, AIMP2, AKR1B1, AKR1B10, AKR1C2, AKR1C3, AKT2, ALDH16A1, ALDH1A1, ALDH2, ALDH3A1, ALDH3A2, ALDH3B1, ALDH7A1, ALDH9A1, ALDOA, ALKBH5, ALPK2, ANAPC5, ANKHD1, ANKRD1, ANKRD11, ANLN, ANP32E, ANXA1, ANXA3, ANXA4, ANXA6, AP2A1, AP2B1, AP3D1, APEH, APOL2, AQR, ARFGAP3, ARHGAP17, ARHGEF1, ARMC8, ARPC1B, ARPC4, ARPC5, ASCC3, ATAD2, ATAD3A, ATIC, ATL3, ATP5F1A, ATP5F1B, ATP5F1C, ATP5PB, ATP6V0A1, ATP6V0D1, ATP6V1A, ATP6V1B2, ATP6V1D, ATXN2L, AVEN, BAAT, BAIAP2, BAIAP2L1, BCAP31, BCKDK, BIN3, BLK, BLM, BLMH, BLNK, BOD1, BPNT1, BRAP, BTF3, BTF3L4, BUB3, C1D, C1QBP, C2CD5, C3orf38, CAD, CAMK2G, CAMSAP2, CAPN1, CAPRIN1, CAPZB, CARM1, CARS1, CASK, CBR1, CCAR1, CCAR2, CCDC124, CCDC22, CCDC92, CCDC93, CCNH, CCT2, CCT3, CCT4, CCT5, CCT6A, CCT7, CCT8, CDA, CDC42, CDC73, CDK1, CDK2, CDK9, CDT1, CENPB, CFAP54, CFL1, CHD4, CHD6, CIAO1, CISD2, CKAP4, CKAP5, CLIC1, CLIC4, CLPTM1, CLPX, CLTC, CNP, COG6, COL5A2, COPA, COPB2, COPS3, CORO1C, CPLX2, CPNE1, CPNE3, CPSF2, CPSF4, CRNKL1, CRYZ, CS, CSNK1D, CSNK1G3, CSNK2A1, CSNK2A2, CSTF3, CTNNA1, CTNND1, CTR9, CUL3, CUL4A, CUL4B, CYB5R3, CYC1, CYP24A1, DAP3, DARS1, DCAF12, DCDC2, DCPS, DCTN5, DDX1, DDX17, DDX18, DDX19A, DDX20, DDX21, DDX24, DDX31, DDX39A, DDX3X, DDX47, DDX5, DDX50, DDX56, DDX60, DDX60L, DECR2, DHRS4, DHX15, DHX16, DHX29, DHX30, DHX36, DHX37, DHX40, DIS3, DIS3L, DLD, DLST, DNAJA1, DNAJA2, DNAJA3, DNAJC11, DNAJC13, DNM1L, DNMT1, DNPEP, DPM1, DRG1, DSP, DTX3L, DUS2, DUT, DYNC1H1, DYNC1LI1, DYNC1LI2, ECH1, ECHS1, ECI2, ECPAS, EED, EEF1B2, EEF1D, EEF2, EFTUD2, EHD1, EHD2, EHD4, EHHADH, EIF2A, EIF2AK2, EIF2S2, EIF2S3, EIF3A, EIF3C, EIF3D, EIF3E, EIF3J, EIF3L, EIF3M, EIF4A1, EIF4A3, EIF4G1, EIF4G2, EIF5, EIF5B, ELAC2, ELAVL1, ELMO2, ENDOU, ENGASE, ENO1, ENO2, ENO3, EP400, EPB41L1, EPB41L2, EPC1, EPHX2, EPRS1, EPS8, ERAL1, ERBIN, ERCC2, ESD, ETF1, ETFA, EXD2, EXOC3, EXOC6B, EXOC8, EXOSC10, EXOSC2, EXOSC9, EZR, FABP4, FAM120A, FAM120C, FAM9B, FAR1, FARSB, FASN, FASTKD4, FBL, FBLL1, FBXO21, FBXW11, FDXR, FECH, FEN1, FH, FKBP4, FKBP8, FLII, FLNA, FLNB, FLOT2, FMNL1, FMNL2, FNDC3A, FOXK1, FPGS, FSCN1, FUS, G3BP1, G3BP2, G6PD, GAPDH, GART, GATD3, GBE1, GBF1, GBP1, GCLC, GCLM, GCN1, GDI1, GDI2, GEMIN4, GEN1, GFM1, GFPT1, GGA3, GINS1, GLS, GLUD1, GLUL, GMPS, GNA11, GNA12, GNAI1, GNAI3, GNE, GNL3, GNPAT, GNPDA1, GOSR1, GOT1, GOT2, GPD2, GPI, GRHPR, GRSF1, GSK3A, GSR, GSS, GSTK1, GSTO1, GSTP1, GTF2H1, GTF3C3, GTF3C5, GTPBP4, GYG1, GYS2, H3C15, HACL1, HADHA, HADHB, HARS1, HARS2, HDHD5, HDLBP, HEATR1, HECTD1, HELZ2, HERC2, HINT1, HINT3, HK1, HKDC1, HMCES, HMGA1, HMOX1, HNRNPA1, HNRNPA2B1, HNRNPAB, HNRNPC, HNRNPD, HNRNPDL, HNRNPF, HNRNPH1, HNRNPK, HNRNPL, HNRNPM, HNRNPR, HNRNPU, HNRNPUL1, HPRT1, HSD17B4, HSDL2, HSP90AA1, HSP90AB1, HSPA14, HSPA1B, HSPA2, HSPA4, HSPA4L, HSPA8, HSPA9, HSPB1, HSPD1, HSPH1, HUWE1, HYPK, IARS1, IBTK, IDE, IDH1, IDH2, IDH3B, IDI1, IFI16, IFI35, IFIT1, IFIT2, IFIT3, IFT81, IGF2BP1, IGF2BP2, IGF2BP3, ILF2, ILF3, ILK, IMPDH2, INF2, INO80C, INTS1, INTS8, IQGAP1, IQSEC1, IRAK2, IREB2, IRF2BPL, ITGB1, ITPR2, JAK1, JMJD1C, JMJD6, JUP, KARS1, KDM1A, KDM2A, KDM3B, KHDRBS1, KIF11, KIF1C, KIF22, KIF23, KIF2A, KIF5B, KIFC1, KIFC3, KPNA1, KPNA2, KPNB1, KRT18, KRT8, KTN1, KYNU, L3MBTL4, LAP3, LARP4B, LARS1, LDHA, LDHB, LETM1, LGALS1, LIG1, LIMS1, LMNA, LMNB1, LONP1, LONP2, LRPPRC, LRRC59, LSG1, LSMEM1, LSS, LUC7L3, LUZP1, LZIC, MAD2L2, MAGED1, MAGOHB, MAP2K2, MARK2, MAT2A, MATR3, MCM2, MCM3, MCM3AP, MCM4, MCM5, MCM6, MCM7, MCU, MDH1, MDH2, ME1, ME2, MEAF6, MED17, MESD, METAP1, METTL13, METTL16, METTL2A, MFN2, MGAT4B, MGME1, MICALL1, MIPEP, MLYCD, MORC2, MORC3, MORC4, MOV10, MRE11, MRM3, MRPL1, MRPL12, MRPL19, MRPL3, MRPL37, MRPL39, MRPL45, MRPL46, MRPL47, MRPS23, MRPS30, MRPS35, MRPS9, MSH6, MTA2, MTA3, MTCH2, MTDH, MTHFD1, MTHFD1L, MTHFD2, MTHFS, MTMR9, MTPAP, MTREX, MVK, MVP, MX1, MX2, MYBBP1A, MYG1, MYH9, MYO15B, MYO19, MYO1B, MYO1C, MYO1E, MYO5A, MYO6, MYOF, MYRF, NAA15, NABP2, NACA, NAMPT, NANS, NAP1L1, NARS1, NAT10, NCAPD2, NCKAP1, NCOA4, NDUFA9, NDUFS1, NDUFS4, NDUFS7, NDUFS8, NDUFV1, NEDD4L, NETO2, NFAT5, NFS1, NFX1, NFXL1, NIT1, NKRF, NME1, NME2, NMT1, NMT2, NNMT, NOA1, NOC2L, NOLC1, NONO, NOP16, NOP2, NOP56, NOVA2, NPEPL1, NPEPPS, NPLOC4, NPM1, NQO1, NRDC, NSDHL, NSF, NSL1, NSMCE2, NSUN2, NT5C2, NUDT21, NUP155, NUP188, NUP205, NUP214, NUP42, NUP50, NUP88, NXN, NXPE4, OAS2, OAS3, OAT, OCRL, OGDH, OGFR, OLA1, OMA1, ORC5, OSBP, OSBPL3, OSBPL8, PA2G4, PABPC1, PAICS, PAK2, PARN, PARP1, PARP12, PARP14, PARP9, PCBP1, PCCA, PCK2, PCLAF, PCNA, PDAP1, PDCD6, PDCD6IP, PDE4B, PDHA1, PDHX, PDLIM1, PDPR, PDS5A, PDS5B, PDSS1, PDXK, PEBP1, PECR, PEX1, PEX11B, PEX14, PFAS, PFKL, PFKP, PGAM1, PGD, PGK1, PGM1, PGM3, PHB1, PHB2, PHF3, PHGDH, PHYH, PI4K2A, PI4K2B, PIAS1, PICALM, PIK3C3, PIK3R4, PIR, PKM, PKN2, PLCG1, PLEC, PLK1, PLRG1, PLS1, PLS3, PMPCB, PNN, PNPLA6, PNPT1, POGZ, POLD1, POLDIP2, POLR1A, POLR1B, POLR1E, POLR2A, POLR2B, POLR3A, POLRMT, PPA1, PPCS, PPIA, PPID, PPP2CB, PPP2R1A, PPP3CA, PPP5C, PPP6R3, PRDX1, PRDX3, PREB, PRIM2, PRKACB, PRKAR1A, PRKCE, PRKCH, PRKDC, PRMT1, PRMT5, PRP4K, PRPF19, PRPF40A, PRPF6, PRPF8, PRPS1, PRPSAP1, PRPSAP2, PRRC2C, PSAT1, PSMA1, PSMA3, PSMA4, PSMB1, PSMB10, PSMB3, PSMC4, PSMC5, PSMC6, PSMD12, PSMD13, PSMD14, PSMD3, PSMD7, PSME1, PSME4, PSPC1, PTBP1, PTBP3, PTCD1, PTCD3, PTGR1, PTK2, PTPRA, PUF60, PUM1, PUM2, PUM3, PYGB, PYGL, QRSL1, QTRT1, RAB11B, RAB14, RAB2A, RAB2B, RAB3GAP1, RAB5A, RAB7A, RACGAP1, RACK1, RAD18, RAD50, RALY, RAN, RANBP10, RANBP9, RANGAP1, RAP1B, RARS1, RBBP5, RBL1, RBM4, RBM43, RBMX, RBMY1F, RCC2, RCL1, RECQL, RFC1, RGPD4, RHOG, RIF1, RING1, RMDN3, RNF2, RNF213, RNH1, RNMT, RO60, ROPN1L, RP2, RPF2, RPL10, RPL11, RPL17, RPL18A, RPL23, RPL27, RPL28, RPL5, RPLP0, RPLP2, RPS16, RPS19, RPS2, RPS4X, RPS6KA3, RPSA, RPUSD1, RRBP1, RRM1, RRP12, RRP9, RSAD2, RSL1D1, RTCB, RTRAF, RUVBL1, RUVBL2, S100A13, SAE1, SBNO1, SCCPDH, SCFD1, SCFD2, SCO1, SCP2, SDCBP, SDHA, SDHB, SEC13, SEC23B, SEC24C, SEH1L, SENP2, SEPHS1, SERBP1, SERPINB1, SETX, SF3A3, SF3B1, SFPQ, SFXN1, SGPL1, SH3GLB1, SHFL, SHMT1, SHMT2, SIN3A, SIPA1L3, SIRT1, SKA2, SKIC8, SLC12A2, SLC25A11, SLC25A12, SLC25A13, SLC25A5, SLC25A6, SLC3A2, SLK, SLMAP, SMARCA1, SMARCA2, SMARCA5, SMARCC1, SMARCC2, SMC1A, SMC2, SMC3, SMC5, SMC6, SMCHD1, SMU1, SND1, SNRNP200, SNRNP70, SNRPA1, SNRPC, SNRPD3, SNRPN, SNTB2, SNU13, SNX2, SORD, SPAG1, SPATS2L, SPCS2, SPRTN, SPTAN1, SPTB, SPTBN1, SQSTM1, SRCAP, SRM, SRP19, SRP54, SRP68, SRPK1, SRSF3, SRSF5, SRSF6, SSB, SSBP1, STAG2, STAT1, STAU2, STK24, STK4, STOM, STRAP, STRBP, STXBP2, SUCLA2, SUCLG1, SUCLG2, SUPT16H, SUPV3L1, SUZ12, SVIL, SYF2, SYMPK, SYNCRIP, SYTL4, TAF15, TAF2, TALDO1, TARDBP, TAX1BP1, TBC1D15, TBC1D24, TBC1D8, TBL1XR1, TBL3, TCP1, TDRD3, TDRD7, TENT5A, TGM2, TIGAR, TIGD5, TK1, TKT, TLN1, TMED9, TMEM214, TMOD3, TMPO, TNFAIP1, TNPO2, TOMM40, TOMM70, TOP1MT, TOP2A, TOP3A, TOP3B, TP53BP1, TPI1, TPP2, TRAF2, TRANK1, TRAP1, TRIM25, TRIM28, TRIM4, TRIM44, TRIP12, TRMT10C, TRMT1L, TRMT5, TRNT1, TRRAP, TSEN2, TSFM, TST, TUBGCP2, TUFM, TUT4, TXNRD1, TYMS, UBA1, UBA2, UBA52, UBA6, UBAP2L, UBASH3B, UBE2Z, UBTF, UBXN2B, UCHL1, UFD1, UFL1, UGDH, UGP2, UNC80, UPF1, UQCRC2, UQCRFS1, USF1, USP11, USP14, USP24, USP30, USP39, USP7, UTP15, UTP20, UTP4, VAPA, VARS1, VASP, VCL, VCP, VDAC1, VDAC2, VDAC3, VIM, VLDLR, VPS13B, VPS18, VPS29, VPS33B, VPS35, VPS37A, VRK1, VRK2, VWA8, WASHC4, WDR1, WDR12, WDR3, WDR33, WDR35, WDR5, WDR70, WDR82, WNK1, WWP2, XAB2, XIRP2, XPO1, XRCC5, XRCC6, XRN2, YARS1, YES1, YME1L1, YTHDC1, YTHDF2, YWHAB, YWHAE, YWHAG, YWHAZ, ZNF217, ZNF598, ZNF800, ZNFX1
Column: mmc2.xlsx-Supplemental_Table_S1-Unnamed_2

Genes (1634): AAAS, AAMP, AAR2, AASDHPPT, ABCA12, ABCA3, ABCA5, ABCB6, ABCC1, ABCC4, ABCD3, ABCE1, ABCF2, ABHD3, ACAT1, ACLY, ACSL3, ACSL4, ACTA1, ACTB, ACTG1, ACTN4, ACTR1A, ACTR2, ACVR1B, ADAM9, ADAT1, ADCY9, ADD1, ADH5, ADRM1, ADSL, AFG3L2, AGK, AGL, AGPAT3, AHCTF1, AHCY, AIFM1, AIMP1, AIMP2, AKAP1, AKAP12, AKAP13, AKAP9, AKR1B1, ALDH18A1, ALDH3A2, ALDH9A1, ALDOA, ALS2, AMD1, ANAPC5, ANGEL1, ANKFY1, ANKRD13A, ANKRD13D, ANKRD18A, ANP32A, ANP32E, ANTXR2, ANXA2, ANXA5, ANXA6, AP1B1, AP2B1, AP2S1, AP3D1, AP3S1, APEX2, API5, APLP2, APOL2, APP, ARCN1, ARF1, ARF4, ARF5, ARFGAP1, ARFIP1, ARFIP2, ARHGAP17, ARHGAP22, ARHGEF2, ARID1A, ARIH1, ARIH2, ARL1, ARL14EP, ARL2, ARL6IP1, ARL6IP5, ARL8A, ARL8B, ARMC6, ARV1, ASCC2, ASCC3, ASNS, ASPH, ASXL2, ASXL3, ATF7IP, ATIC, ATL3, ATP1A1, ATP2A2, ATP2B1, ATP5PO, ATP6V0A1, ATP6V0A2, ATP6V0D1, ATP6V1A, ATP6V1H, ATP8A1, ATXN10, ATXN3, AUP1, AURKB, BABAM1, BABAM2, BAG1, BAG6, BAX, BAZ2A, BCAP31, BCAT1, BCOR, BET1, BET1L, BIRC2, BIRC6, BLOC1S1, BMPR1A, BNIP1, BRAP, BRAT1, BRCC3, BRI3BP, BSG, BTN2A1, BUD31, BZW1, C1QBP, C1orf50, C1orf52, C5orf15, CACYBP, CAD, CADM1, CALCOCO2, CALM3, CALU, CAMK2G, CAND1, CAND2, CANX, CAP1, CAPN15, CAPRIN1, CAPZA2, CAPZB, CASP14, CBR4, CBX1, CBX3, CBX5, CCAR1, CCAR2, CCDC138, CCDC167, CCDC32, CCDC47, CCDC93, CCT2, CCT3, CCT5, CCT6A, CCT7, CCT8, CD320, CD46, CD81, CD99, CDC23, CDC27, CDC42, CDC50A, CDC73, CDH2, CDH8, CDIP1, CDIPT, CDK1, CDK12, CDK13, CDK4, CDK5RAP3, CDK6, CDK9, CDO1, CDYL, CEBPZOS, CENPB, CENPF, CEP131, CEP290, CERS6, CETN2, CFAP100, CFAP20, CFAP36, CFAP43, CFL1, CHAF1B, CHCHD2, CHCHD5, CHD3, CHD4, CHIC2, CHRNA5, CIB1, CIP2A, CISD2, CKAP4, CKAP5, CKB, CLCC1, CLCN5, CLIC4, CLINT1, CLIP1, CLPTM1, CLPTM1L, CLTA, CLTC, CMAS, CMIP, CNBP, CNNM4, CNOT1, CNP, CNPY3, COA3, COA4, COG7, COMMD4, COMT, COPA, COPB1, COPE, COPS2, COPS3, COPS5, COPS7A, COPS7B, COQ8B, COX6B1, COX7A2, COXFA4, CPNE1, CPNE3, CPNE8, CPSF6, CREBBP, CRYBA1, CS, CSDE1, CSE1L, CSNK1A1, CSTF2, CSTF2T, CSTF3, CTC1, CTH, CTNNA1, CTNND1, CTPS1, CTR9, CTSB, CTXN1, CUEDC2, CUL1, CUL2, CUL3, CUL4B, CUL5, CXADR, CYB561, CYB5R3, CYCS, CYP51A1, DAD1, DAG1, DARS1, DBI, DCAF6, DCAF7, DCAKD, DCPS, DCTN1, DCTN2, DCUN1D1, DDB1, DDHD2, DDI2, DDIT4, DDOST, DDRGK1, DDX1, DDX10, DDX21, DDX42, DDX46, DDX5, DDX50, DEK, DESI1, DHCR24, DHCR7, DHPS, DHRS3, DHRS7, DHX15, DHX9, DIABLO, DIDO1, DIP2B, DIRAS1, DIS3, DLAT, DLST, DNA2, DNAAF5, DNAH14, DNAJA1, DNAJA2, DNAJB12, DNAJB6, DNAJC13, DNAJC27, DNAJC30, DNAJC5, DNMT1, DOCK7, DPAGT1, DPF2, DPM1, DRG1, DSCC1, DSG2, DUT, DYNC1H1, DYNLL1, DYNLRB1, DYNLT1, DZIP3, EAPP, ECH1, ECI2, ECPAS, EDC4, EDRF1, EEF1A1, EEF1B2, EEF1D, EEF1E1, EEF1G, EEF2, EEF2K, EFNB1, EFTUD2, EGFR, EHD1, EHMT1, EIF1AX, EIF2B1, EIF2S2, EIF2S3, EIF3A, EIF3B, EIF3C, EIF3D, EIF3E, EIF3F, EIF3G, EIF3I, EIF3J, EIF3L, EIF3M, EIF4A1, EIF4G1, EIF4G2, EIF4G3, ELAC2, ELOB, ELOC, ELP2, ELP3, EMC2, EMC3, EMC4, EMC6, EML3, ENAH, ENDOU, ENO1, ENTREP3, EP300, EPB41L2, EPB41L5, EPCAM, EPN1, EPN2, EPRS1, EPS15, EPS15L1, ERCC2, ERCC5, ERCC6, ERGIC3, ERH, ESD, ESYT1, ETFA, EXOC4, EXOSC7, EZR, FAAP20, FABP5, FADS2, FAF1, FAF2, FAM114A2, FAM199X, FAM234A, FAM241A, FANCD2, FANCI, FAR1, FARSA, FARSB, FASN, FASTKD2, FASTKD4, FDPS, FERRY3, FGFR1, FHL3, FKBP4, FKBP8, FLNA, FLNB, FLNC, FLOT2, FLVCR1, FNDC3A, FNTA, FOCAD, FUNDC1, G3BP1, G3BP2, GAK, GANAB, GAPDH, GBF1, GCC2, GCN1, GDAP2, GDI2, GDPD1, GEMIN4, GEMIN5, GET1, GET3, GFPT1, GGA1, GGA3, GGH, GGPS1, GHITM, GINM1, GINS1, GINS3, GIPC1, GJA1, GJA5, GLMN, GLO1, GLUD1, GLUL, GLYR1, GMDS, GMPS, GNA11, GNA13, GNAI3, GNAS, GNB1, GNB2, GNG12, GNG5, GOLGA7, GOLGA8T, GOLT1B, GOSR1, GOT1, GPC3, GPI, GPN3, GPS1, GRIPAP1, GSPT1, GSTK1, GSTP1, GTF2I, GTF3C1, GTF3C2, GTF3C3, GTF3C4, GYS1, H1-10, H1-2, H1-4, H2AC1, H2AC14, H2AC6, H2BC13, H2BC21, H3C1, H4C1, HACD2, HADHA, HAT1, HAUS3, HAUS5, HBS1L, HCFC1, HDAC1, HDAC2, HDLBP, HECTD1, HERC1, HERC2, HGS, HIF1AN, HIGD1A, HINT3, HIVEP1, HK1, HLA-B, HLA-C, HLTF, HM13, HMGA1, HMGN1, HMGN5, HMOX2, HNRNPA2B1, HNRNPA3, HNRNPAB, HNRNPC, HNRNPDL, HNRNPF, HNRNPH1, HNRNPK, HNRNPL, HNRNPM, HNRNPR, HNRNPU, HNRNPUL1, HNRNPUL2, HPCA, HPRT1, HPS6, HSDL1, HSDL2, HSP90AA1, HSP90AB1, HSPA1B, HSPA4, HSPA4L, HSPA5, HSPA8, HSPA9, HSPBP1, HSPD1, HSPE1, HSPH1, HTATIP2, HTATSF1, HTRA2, HTT, HUWE1, IARS1, IDE, IER3IP1, IFITM1, IFNGR1, IFT56, IGF2BP1, IGF2BP2, IGF2BP3, ILF2, ILF3, ILRUN, IMMT, IMPDH1, IMPDH2, INPPL1, INTS1, INTS14, INTS3, INTS7, IPO4, IPO5, IPO7, IQCB1, IQGAP1, IQGAP2, IRS4, ISCU, IST1, ISYNA1, ITCH, ITGB1, ITM2B, ITM2C, ITPRID1, JAGN1, JAK1, JAM3, JOSD1, KARS1, KATNA1, KCNK1, KCTD3, KDM5D, KGD4, KHDRBS1, KHSRP, KIF11, KIF5B, KLHL11, KLHL12, KLHL7, KLHL9, KLRG2, KPNA2, KPNA6, KPNB1, KRAS, KTN1, LAGE3, LAMTOR1, LAMTOR5, LANCL1, LAP3, LAPTM4A, LARP1, LARS1, LAS1L, LBR, LCLAT1, LDAF1, LDHA, LDHB, LEKR1, LEO1, LETM1, LMAN1, LMBRD2, LMNA, LMNB1, LMNB2, LONP1, LRPPRC, LRRC3, LRRC57, LRRC59, LRSAM1, LSM7, LSS, LTA4H, LYN, LYPLA1, MACO1, MACROH2A1, MAD2L1, MAD2L2, MAGED1, MAGED2, MAGOHB, MAP1B, MAPDA, MAPK14, MARCKSL1, MAT2B, MATR3, MBD3, MBLAC2, MBOAT7, MCM2, MCM3, MCM4, MCM5, MCM6, MCM7, MCMBP, MDH1, MDH2, MDN1, MED1, MED10, MED21, MED9, MERTK, MFSD1, MGRN1, MGST1, MIA3, MIB1, MICAL2, MICALL1, MIEF2, MIF, MINDY2, MINDY3, MIOS, MIS18A, MIX23, MKLN1, MKRN1, MMGT1, MORC3, MORF4L1, MOV10, MPI, MPRIP, MPZL1, MRPL45, MRPL50, MRPS23, MRPS7, MSH2, MSH6, MSMO1, MSN, MTA1, MTR, MTX1, MVB12A, MXD4, MYBBP1A, MYH10, MYH9, MYL6, MYO1B, MYO6, MYSM1, N4BP1, NAA10, NAA15, NAA50, NACA, NAE1, NAP1L1, NAPA, NAPEPLD, NASP, NBAS, NBR1, NCAM1, NCAPG, NCAPG2, NCBP1, NCKAP1L, NCOA4, NCR3LG1, NDC1, NDFIP1, NDFIP2, NDOR1, NDUFA10, NDUFA8, NDUFAF4, NDUFB6, NDUFB8, NDUFS8, NEDD4L, NEDD8, NELFB, NENF, NEURL4, NF2, NGDN, NGLY1, NIF3L1, NIPBL, NISCH, NKRF, NME1, NME2, NMNAT1, NOC2L, NOC3L, NOMO1, NONO, NOP56, NOP9, NPLOC4, NPM1, NRAS, NRP1, NSDHL, NSFL1C, NSMCE4A, NUB1, NUCLEOLIN, NUDC, NUDT16L1, NUDT21, NUDT22, NUDT5, NUMA1, NUP133, NUP155, NUP160, NUP188, NUP205, NUP43, NUP50, NUP93, NUP98, NUTF2, OCLN, OCRL, OGA, OGT, OLA1, OSTM1, OTUB1, OTULIN, OTULINL, P4HB, PABPC1, PABPC4, PABPC4L, PABPN1, PACSIN1, PAF1, PAICS, PAM, PAPOLA, PAQR7, PARP1, PBLD, PCBP1, PCBP3, PCLAF, PCM1, PCNA, PCNX3, PCYT2, PDCD10, PDCD4, PDCD6IP, PDE12, PDIA3, PDIA6, PDS5A, PDS5B, PDZD8, PEBP1, PELP1, PEX11B, PEX14, PEX19, PEX3, PFDN1, PFDN2, PFDN5, PFDN6, PFKFB3, PFKL, PFN1, PGAM1, PGAM5, PGD, PGK1, PGRMC1, PGRMC2, PHB2, PHF3, PHGDH, PI4K2A, PI4K2B, PIEZO1, PIGU, PIK3C2A, PIK3CA, PIP5K1A, PITPNB, PKM, PKP4, PLAA, PLCB2, PLCXD1, PLD3, PLEC, PLEKHH3, PLIN3, PLLP, PLPP3, PLRG1, PLS3, PLXDC2, PLXNB2, PMAIP1, PML, PMPCA, PMPCB, PNMA1, PNMA8A, PNMA8C, PNN, PNP, PODXL, POLA1, POLD1, POLE, POLE3, POLK, POLR1B, POLR2A, POLR2B, POLR2H, POLR3A, POLR3B, POMK, PPA1, PPIA, PPID, PPM1B, PPM1E, PPM1G, PPP1CC, PPP1R10, PPP1R7, PPP2CA, PPP2CB, PPP2R1A, PPP2R2A, PPP3R1, PPP4C, PPP6R3, PRAF2, PRDX1, PRDX2, PRDX3, PREB, PREPL, PRKAR1A, PRKAR2A, PRKDC, PRMT1, PRMT5, PRPF19, PRPF6, PRPF8, PRPH2, PRPS1, PRPS2, PRPSAP1, PRR15, PRRC1, PRXL2B, PSAT1, PSMA1, PSMA2, PSMA3, PSMA4, PSMA5, PSMA6, PSMA7, PSMB1, PSMB2, PSMB3, PSMB4, PSMB5, PSMB6, PSMB7, PSMC1, PSMC2, PSMC3, PSMC4, PSMC5, PSMC6, PSMD1, PSMD10, PSMD13, PSMD2, PSMD3, PSMD4, PSMD6, PSMD7, PSMD8, PSME2, PSME3, PSMG1, PSMG3, PTBP1, PTDSS1, PTGES3, PTMA, PTOV1, PTP4A1, PTPN23, PTPRD, PTPRF, PTRH2, PTTG1IP, PUF60, PUM1, PYCR2, PYGL, RAB11B, RAB18, RAB1A, RAB2A, RAB35, RAB39A, RAB7A, RABAC1, RABEP2, RABGEF1, RABGGTB, RAC1, RACK1, RAD18, RAD21, RAD23A, RAD23B, RADX, RALY, RAN, RANBP2, RANGAP1, RAP1B, RARS1, RBBP4, RBBP5, RBBP7, RBCK1, RBM39, RBM4B, RBMX, RCBTB1, RCC2, RCN1, RCN2, RDH10, RDH11, RDH16, RDX, RECQL, REEP3, REEP5, RER1, RERE, REST, RETSAT, REXO2, RFC2, RFC5, RFT1, RGPD4, RHEB, RHOA, RHOT2, RIF1, RIMBP3, RINT1, RLIM, RNASEH2C, RND2, RNF114, RNF115, RNF122, RNF123, RNF126, RNF13, RNF130, RNF167, RNF168, RNF170, RNF185, RNF20, RNF216, RNF220, RNF24, RNF25, RNF31, RNF5, RNH1, RO60, RP2, RPA1, RPL10, RPL11, RPL12, RPL13, RPL13A, RPL15, RPL17, RPL18, RPL19, RPL23, RPL23A, RPL24, RPL27, RPL29, RPL3, RPL30, RPL34, RPL35, RPL4, RPL5, RPL6, RPL7, RPL7A, RPL9, RPLP0, RPLP1, RPLP2, RPN1, RPRD1B, RPRD2, RPS10, RPS12, RPS13, RPS14, RPS15, RPS15A, RPS16, RPS17, RPS2, RPS20, RPS27, RPS27A, RPS3, RPS4X, RPS5, RPS7, RPS8, RPS9, RPSA, RRAGC, RRM1, RRP1, RRP12, RSBN1L, RSF1, RSL1D1, RTL8A, RTN4, RTN4IP1, RTRAF, RUVBL2, RXRB, S100A10, SAAL1, SAE1, SAMHD1, SAMM50, SAP18, SAR1A, SCAF1, SCAF4, SCAF8, SCAMP1, SCAMP3, SCAMP4, SCD, SCFD1, SCYL1, SCYL2, SDF2L1, SEC22B, SEC23IP, SEC24B, SEC31A, SERBP1, SERINC1, SERPINH1, SET, SETD5, SF3A1, SF3B1, SF3B2, SF3B3, SF3B6, SFPQ, SFT2D3, SFXN1, SGPL1, SGTA, SHPRH, SHROOM4, SIN3A, SIRT1, SIRT2, SIVA1, SKIC3, SKIC8, SKP1, SLC12A2, SLC12A4, SLC15A4, SLC16A1, SLC18B1, SLC19A1, SLC1A3, SLC1A4, SLC1A5, SLC20A1, SLC20A2, SLC25A13, SLC25A4, SLC25A5, SLC25A6, SLC26A11, SLC26A6, SLC27A1, SLC29A1, SLC29A2, SLC2A1, SLC2A8, SLC30A5, SLC33A1, SLC35B2, SLC38A1, SLC38A2, SLC38A3, SLC38A7, SLC39A10, SLC39A14, SLC39A3, SLC39A6, SLC3A2, SLC43A1, SLC43A2, SLC44A1, SLC46A1, SLC47A1, SLC4A7, SLC52A2, SLC5A3, SLC5A6, SLC6A15, SLC6A9, SLC7A1, SLC7A11, SLC7A2, SLC7A3, SLC7A5, SLC9B2, SMARCA4, SMARCA5, SMARCC1, SMARCE1, SMC1A, SMC3, SMCHD1, SMIM14, SMPD4, SNAPIN, SND1, SNF8, SNRNP200, SNRNP35, SNRPC, SNRPD3, SNRPE, SNW1, SNX2, SNX5, SPART, SPATA31G1, SPDYC, SPECC1, SPG21, SPOP, SPRTN, SPRYD7, SPTAN1, SPTBN2, SPTLC1, SQLE, SQSTM1, SRCAP, SRP14, SRP54, SRP68, SRP72, SRPRB, SRRT, SRSF1, SRSF3, SRSF7, SRSF9, SSB, SSBP1, SSR3, SSRP1, ST13, STAG2, STAM, STAM2, STAMBP, STAT3, STEAP3, STIM1, STIP1, STMN1, STRBP, STT3A, STT3B, STX12, STX4, STX6, STX8, STXBP3, SUB1, SUFU, SUGP2, SULT1C2, SUMO1, SUMO2, SUN1, SUPT16H, SUPT5H, SUPT6H, SURF4, SYAP1, SYMPK, SYNCRIP, SYNGR1, SYNGR2, SYS1, TAB1, TAB2, TACC3, TAF5L, TAF9B, TALDO1, TANGO6, TAP2, TARS1, TASOR, TBC1D15, TBC1D31, TBCA, TBCB, TBP, TCAF1, TCEA1, TCEAL4, TCEAL9, TCIRG1, TCP1, TDP2, TECR, TEFM, TELO2, TEX264, TFAP2A, TFG, TFIP11, TFRC, TGFBR1, THEM4, THEM6, THOC2, THOP1, THTPA, TIMCC, TIMM13, TIMM44, TIMM50, TIMM8A, TIMM8B, TIPRL, TLE4, TLN1, TM7SF3, TM9SF3, TM9SF4, TMBIM6, TMED9, TMEM106B, TMEM109, TMEM115, TMEM165, TMEM184B, TMEM184C, TMEM209, TMEM214, TMEM230, TMEM248, TMEM259, TMEM33, TMEM50A, TMEM59, TMEM68, TMEM70, TMEM87A, TMEM9, TMEM94, TMPO, TMT1A, TMUB1, TMX1, TMX2, TMX3, TNFAIP1, TNKS2, TNPO1, TNPO2, TOLLIP, TOM1, TOM1L1, TOM1L2, TOMM20, TOMM40, TOP2A, TOP2B, TOR1AIP1, TP53, TPCN2, TPD52, TPD52L2, TPI1, TPM4, TPR, TRA2B, TRABD, TRAF2, TRAF3, TRAF4, TRAFD1, TRAPPC11, TRAPPC13, TRAPPC3, TRIM11, TRIM24, TRIM27, TRIM28, TRIM32, TRIM33, TRIM44, TRIP12, TRMT10C, TRRAP, TSC22D3, TSN, TSPAN10, TSPYL2, TTC1, TTC19, TTF2, TUBA1B, TUBA1C, TUBAL3, TUBB, TUBB4A, TUBB4B, TUBG2, TUT4, TVP23B, TXNL1, TXNRD1, U2AF1, U2AF2, U2SURP, UBA1, UBA3, UBA6, UBAC1, UBAP2, UBE2A, UBE2D3, UBE2E1, UBE2E2, UBE2G1, UBE2K, UBE2L3, UBE2N, UBE2O, UBE2T, UBE2V1, UBE2Z, UBE3A, UBE3C, UBE4A, UBE4B, UBFD1, UBIAD1, UBL4A, UBL7, UBQLN1, UBQLN2, UBR1, UBR2, UBR4, UBR5, UBR7, UBXN1, UBXN7, UCHL1, UCHL5, UCK2, UFD1, UIMC1, UNC45A, UNC5C, UPF1, UQCRC2, URB1, USO1, USP1, USP11, USP13, USP14, USP16, USP24, USP25, USP28, USP34, USP36, USP4, USP42, USP47, USP48, USP5, USP7, USP9X, USP9Y, UTP15, UTP18, UTP3, UTRN, UXT, VAMP3, VAMP7, VAPA, VAPB, VARS1, VAT1, VBP1, VCL, VCP, VDAC1, VDAC2, VDAC3, VIM, VIRMA, VMA21, VMP1, VPS13A, VPS13C, VPS16, VPS25, VPS26A, VPS33A, VPS36, VPS37C, VPS39, VPS45, VTI1B, WAPL, WBP2, WDHD1, WDR12, WDR33, WDR35, WDR41, WDR43, WDR44, WLS, WNK1, WRAP53, WRNIP1, XIAP, XPC, XPO1, XPOT, XPR1, XRCC5, XRCC6, XRN2, YARS1, YBX1, YBX3, YIPF4, YOD1, YWHAB, YWHAE, YWHAG, YWHAQ, YWHAZ, ZBTB33, ZC3H14, ZFAND2B, ZFAND6, ZFR, ZFTRAF1, ZFYVE16, ZFYVE28, ZMPSTE24, ZMYM1, ZMYM2, ZMYM3, ZNF143, ZNF280C, ZNF451, ZNF649, ZNF768, ZNRD2, ZPR1, ZRANB2, ZUP1, ZWINT, ZZEF1
Column: mmc6.xlsx-Supplemental_Table_S5-Unnamed_2

Genes (105): ADAR, APOBEC3F, APOL1, APOL2, B2M, BCL2L13, BST2, C1S, CASP1, CASP7, CD38, CEACAM1, CFH, CMPK2, DDX60, DTX3L, EHD4, EIF2AK2, ETV6, FAM111A, GBP1, GBP4, HELZ2, HERC5, HERC6, HLA-B, IDO1, IFI16, IFI35, IFI44, IFIH1, IFIT1, IFIT2, IFIT3, IFIT5, IFITM1, IFITM2, IL4I1, IRF2BPL, IRF7, IRF9, ISG15, ISG20, LAMP3, LAP3, LGALS3BP, MASTL, MLKL, MX1, MX2, MYD88, NCOA7, NMI, NT5C3A, OAS1, OAS2, OAS3, OASL, OGFR, PARP10, PARP12, PARP14, PARP9, PLEKHA4, PLSCR1, PML, PNPT1, PRKD2, PSMB9, PSME2, RBCK1, RIGI, RNF213, SAMD9, SAMD9L, SHFL, SLC15A3, SP100, SP110, SP140L, STAT1, STAT2, TAP1, TAP2, TDRD7, TENT5A, TGM2, TLR3, TMEM62, TRAFD1, TRANK1, TRIM21, TRIM22, TRIM25, TRIM38, TRIM5, TRIM56, TYMP, UBA7, UBE2L6, USP18, WARS1, XAF1, ZC3HAV1, ZNFX1
Column: mmc9.xlsx-Supplemental_Table_S8-Table_S8_related_to_Figure_4_IFN-stimulated_proteins_in_the_A549_proteome_and_those_that_were_ISGylated

Genes (99): ADAR, APOBEC3F, APOL1, APOL2, B2M, BCL2L13, BST2, C1S, CASP1, CASP7, CD38, CEACAM1, CFH, CMPK2, DDX60, DTX3L, EHD4, EIF2AK2, ETV6, FAM111A, GBP1, GBP4, HELZ2, HLA-B, IDO1, IFI16, IFI35, IFI44, IFIH1, IFIT1, IFIT2, IFIT3, IFIT5, IFITM1, IFITM2, IL4I1, IRF2BPL, IRF7, IRF9, ISG20, LAMP3, LAP3, LGALS3BP, MASTL, MLKL, MX1, MX2, MYD88, NCOA7, NMI, NT5C3A, OAS1, OAS2, OAS3, OASL, OGFR, PARP10, PARP12, PARP14, PARP9, PLEKHA4, PLSCR1, PML, PNPT1, PRKD2, PSMB9, PSME2, RBCK1, RIGI, RNF213, SAMD9, SAMD9L, SHFL, SLC15A3, SP100, SP110, SP140L, STAT1, STAT2, TAP1, TAP2, TDRD7, TENT5A, TGM2, TLR3, TMEM62, TRAFD1, TRANK1, TRIM21, TRIM22, TRIM25, TRIM38, TRIM5, TRIM56, TYMP, WARS1, XAF1, ZC3HAV1, ZNFX1
Column: mmc9.xlsx-Supplemental_Table_S8-Unnamed_1

Paper: PMC10831901
